Paper: PMC13748255
Gene lists read by software from the paper's tables and supplementary files (Rummagene). Names were converted to human gene symbols, whatever the organism studied; row order is not kept.

Column: v1.xml-Table_1-Primer_sequence
Genes (15): IFIT1, HLA-DRB1, TNF, CIITA, ISG15, HLA-DPA1, WTAP, CTSS, MX1, RSAD2, IL6, IFIT3, IL1B, CD74, CXCL8

Column: v1.xml-Table_3-Figure_1_Inflammation_score
Genes (8): CCL3, CCL5, CCL20, IL12B, IL6, CXCL8, CCL4, TNF

Column: v1.xml-Table_3-Figures_6_and_8_Mono_4_subset_score
Genes (6): G0S2, CCL3, CXCL8, HSPA1B, CCL4, CCL20
